Gene lists read by software from the paper's tables and supplementary files (Rummagene). Names were converted to human gene symbols, whatever the organism studied; row order is not kept.

Genes (5): DGAT1, DGAT2, GAPDH, PDK1, YAP1
Column: KGMI_A_2514144_SM8987.docx-1-TaqMan_gene_expression_assays

Paper: PMC12716047
